Paper: PMC8304463
Gene lists read by software from the paper's tables and supplementary files (Rummagene). Names were converted to human gene symbols, whatever the organism studied; row order is not kept.

Column: microorganisms-09-01435.nxml--Gene_Symbol
Caption: a ratio of 1:100 compared with that of 1:10 by the AF293 conidia challenge (**Table 1**)  Genes upregulated by AF293 conidiaMX1RSAD2OASLCMPK2PARP10TRIM22RARRES3SAMD9LSSPOKNDC1GOLGA8EPAC068533.7
Genes (9): CMPK2 KNDC1 MX1 OASL PARP10 PLAAT4 RSAD2 SAMD9L TRIM22
